Paper: PMC11703377
Gene lists read by software from the paper's tables and supplementary files (Rummagene). Names were converted to human gene symbols, whatever the organism studied; row order is not kept.

Column: IANN_57_2445774.nxml-Table_1-Factor
Genes (5): ACLY FABP6 FASN SCD SREBF1
